Source: Rummagene, which extracts columns of genes from supplementary tables. Genes are given as human symbols even where the study used another organism, and not in the table's order.

Genes (29): ABL1, ADGRL3, CALCR, CSK, DDR1, DYRK1B, EPHA2, ERBB4, FER, FGFR1, FZD4, GPR107, GPR119, GPR158, GPR61, GRK1, HCK, ITFG2, ITGA5, ITGB1, JKAMP, NPFFR1, PLCG1, PLXNB2, SMO, SYK, TK2, TMEM181, XPR1
Column: elife-47293-supp3.xlsx-Fig_1B_RNAi_screen-gene_name; elife-47293-supp1.xlsx-Sheet1-gene_name; elife-47293-supp2.xlsx-Sheet1-gene_name
Caption: counts from individual samples used for plotting in each figure panel is presented in **Supplementary file 3**  Data used for plotting figure graphs.Each subpanel or plot is indicated by the name of the corresponding tab in the file. Data of cell counts or normalized cell counts across specimens is indicated

Paper: PMC6970515
